Paper: PMC3256986
Source: Rummagene, which extracts columns of genes from supplementary tables. Genes are given as human symbols even where the study used another organism, and not in the table's order.

Column: v1.xml-Table_1-Suymbol
Genes (15): ADGRG1, AZGP1, CDH1, EPB41L5, FRMD3, GRB14, KLF5, MEST, MTUS1, RAB25, S100A9, SFRP1, SIK1, SRPX, ST14

Column: v1.xml-Table_2-Symbol
Genes (15): COL6A3, FHL1, FN1, FOSL1, GNG11, HEY1, HRAS, NRP1, RHOB, S100A4, TGFB1, TIMP1, TNS1, ZEB1, ZEB2
